Gene lists read by software from the paper's tables and supplementary files (Rummagene). Names were converted to human gene symbols, whatever the organism studied; row order is not kept.

Genes (6): ARAP1, ARRB2, EHBP1L1, FCGRT, MGAT1, VPS37C
Column: 41598_2025_Article_22002.nxml-Table_2-Hub-gene

Paper: PMC12583824
